Source: Rummagene, which extracts columns of genes from supplementary tables. Genes are given as human symbols even where the study used another organism, and not in the table's order.

Genes (19): TAF6L CIT XDH MYH14 ERBB3 ITGA6 MAST2 WNT4 NR1I2 RGS9 LBR SPTB AKAP9 EIF3A SMC3 CD8B ITPR3 MCM5 CCN2
Column: pr401027q_si_002.xls-Sheet0-Unnamed_3
Caption: pr401027q_si_002.xls

Paper: PMC3993963
